Paper: PMC12301771
Source: Rummagene, which extracts columns of genes from supplementary tables. Genes are given as human symbols even where the study used another organism, and not in the table's order.

Column: mmc1.xlsx-Fig4-T_cell_cytotoxic
Genes (7): CST7, GZMA, GZMB, IFNG, NKG7, PRF1, TNFSF10

Column: mmc1.xlsx-Fig4-T_cell_effector_memory
Genes (12): CCL4, CD44, CTSW, DUSP2, GZMA, GZMH, GZMK, HLA-DQA1, IFNG, KLRB1, KLRD1, PRF1

Column: mmc1.xlsx-Fig4-T_cell_cytokine_cytokine_receptor
Genes (23): ADAM12, ADAM19, ADAM8, CD70, CSF1, CSF2, IL10RA, IL12RB2, IL17A, IL17F, IL1R1, IL1R2, IL21, IL21R, IL26, IL2RA, IL2RB, IL2RG, IL32, IL6R, TGFB1, TGFBR2, TGFBR3

Column: mmc1.xlsx-Fig4-T_cell_TCR_signaling
Genes (56): BATF, CALM1, CALM2, CALM3, CAST, CD247, CD3D, CD3E, CD3G, CD4, CSK, DOK2, DUSP1, DUSP16, DUSP2, DUSP4, FOS, FOSB, FOSL2, FYN, IRF1, JUN, JUNB, JUND, LAT, LCK, MAP2K3, MAP3K4, MAP3K8, MAP4K1, NFATC1, NFATC2, NFKB2, NFKBIA, NFKBIZ, NR4A1, NR4A2, PLEK, PTPN11, PTPN13, PTPN2, PTPN22, PTPN4, PTPN6, PTPN7, PTPRC, PTPRCAP, REL, RELB, S100A10, S100A11, S100A4, S100A6, SH2D1A, SH2D2A, ZAP70

Column: mmc1.xlsx-Fig4-Glycolysis
Genes (17): ALDOA, ENO1, GAPDH, GPI, GYG1, LDHA, LDHB, PFKFB3, PGAM1, PGK1, PKM, SLC16A1, SLC2A3, TPI1, UBB, UBC, UGP2

Column: mmc1.xlsx-Fig4-Stress_response
Genes (376): AAAS, ACD, AGO1, AGO3, AGO4, AJUBA, AKT1S1, AMBRA1, ANAPC1, ANAPC10, ANAPC11, ANAPC15, ANAPC16, ANAPC2, ANAPC4, ANAPC5, ANAPC7, AQP8, ARNT, ASF1A, ATG10, ATG101, ATG12, ATG13, ATG14, ATG16L1, ATG3, ATG4A, ATG4B, ATG4C, ATG4D, ATG5, ATG7, ATG9A, ATG9B, ATM, ATOX1, ATP7A, ATR, BAG1, BAG2, BAG3, BAG4, BAG5, BECN1, BMI1, CA9, CABIN1, CAMK2A, CAMK2B, CAMK2D, CAMK2G, CAT, CBX2, CBX4, CBX6, CBX8, CCAR2, CCNA1, CCNA2, CCNE1, CCNE2, CCS, CDC16, CDC23, CDC26, CDC27, CDK2, CDK4, CDK6, CDKN1A, CDKN1B, CDKN2A, CDKN2B, CDKN2C, CDKN2D, CEBPB, CHMP2A, CHMP2B, CHMP3, CHMP4A, CHMP4B, CHMP4C, CHMP6, CHMP7, CITED2, CREBBP, CUL2, CXCL8, CYBA, CYBB, CYCS, DNAJB1, DNAJB6, DNAJC2, DNAJC7, DYNLL1, DYNLL2, E2F1, E2F2, E2F3, EED, EEF1A1, EGLN1, EGLN2, EGLN3, EHMT1, EHMT2, ELOB, ELOC, EP300, EP400, EPAS1, EPO, ERF, ERO1A, ETS1, ETS2, EZH2, FKBP4, FOS, FZR1, GABARAP, GABARAPL1, GABARAPL2, GPX1, GPX2, GPX3, GPX5, GPX6, GPX7, GPX8, GSK3B, GSR, GSTP1, HDAC6, HIF1A, HIF1AN, HIF3A, HIGD1A, HIKESHI, HIRA, HMGA1, HMGA2, HSBP1, HSF1, HSP90AA1, HSP90AB1, HSPA12A, HSPA12B, HSPA13, HSPA14, HSPA1A, HSPA1B, HSPA1L, HSPA2, HSPA4, HSPA4L, HSPA5, HSPA6, HSPA8, HSPA9, HSPH1, ID1, IFNB1, IGFBP7, IL1A, IL6, JUN, KAT5, KDM6B, LAMTOR1, LAMTOR2, LAMTOR3, LAMTOR4, LAMTOR5, LIMD1, LMNB1, MAP1LC3A, MAP1LC3B, MAP1LC3C, MAP2K3, MAP2K4, MAP2K6, MAP2K7, MAP3K5, MAP4K4, MAPK1, MAPK10, MAPK11, MAPK14, MAPK3, MAPK7, MAPK8, MAPK9, MAPKAPK2, MAPKAPK3, MAPKAPK5, MDM2, MDM4, MINK1, MLST8, MOV10, MRE11, MTMR14, MTMR3, MTOR, NBN, NCF1, NCF2, NCF4, NDC1, NFKB1, NOX4, NOX5, NUDT2, NUP107, NUP133, NUP153, NUP155, NUP160, NUP188, NUP205, NUP210, NUP214, NUP35, NUP37, NUP43, NUP50, NUP54, NUP58, NUP62, NUP85, NUP88, NUP93, NUP98, P4HB, PHC1, PHC2, PHC3, PIK3C3, PIK3R4, POM121, POM121C, POT1, PRDX1, PRDX2, PRDX3, PRDX5, PRDX6, PRKAA1, PRKAA2, PRKAB1, PRKAB2, PRKAG1, PRKAG2, PRKAG3, PSMA1, PSMA2, PSMA3, PSMA4, PSMA5, PSMA6, PSMA7, PSMA8, PSMB1, PSMB10, PSMB11, PSMB2, PSMB3, PSMB4, PSMB5, PSMB6, PSMB7, PSMB8, PSMB9, PSMC1, PSMC2, PSMC3, PSMC4, PSMC5, PSMC6, PSMD1, PSMD10, PSMD11, PSMD12, PSMD13, PSMD14, PSMD2, PSMD3, PSMD4, PSMD5, PSMD6, PSMD7, PSMD8, PSMD9, PSME1, PSME2, PSME3, PSME4, PSMF1, PTGES3, RAD50, RAE1, RANBP2, RB1, RB1CC1, RBBP4, RBBP7, RBX1, RELA, RHEB, RING1, RNF2, RPA1, RPA2, RPA3, RPS19BP1, RPS27A, RPS6KA1, RPS6KA2, RPS6KA3, RPTOR, RRAGA, RRAGB, RRAGC, RRAGD, SCMH1, SEH1L, SEM1, SIRT1, SOD1, SOD2, SOD3, SP1, ST13, STAT3, SUZ12, TERF1, TERF2, TERF2IP, TFDP1, TFDP2, TINF2, TNIK, TNRC6A, TNRC6B, TNRC6C, TP53, TPR, TSC1, TSC2, TXN, TXN2, TXNRD1, TXNRD2, UBA52, UBB, UBC, UBE2C, UBE2D1, UBE2D2, UBE2D3, UBE2E1, UBN1, ULK1, UVRAG, VCP, VEGFA, VHL, WDR45, WDR45B, WIPI1, WIPI2, WTIP, YWHAE

Column: mmc1.xlsx-Fig4-T_cell_exhuastion
Genes (81): ACP5, ANXA5, APOBEC3C, ATP6V1C2, BHLHE40, BST2, CCL3, CCND2, CD27, CD38, CD63, CD7, CD82, CDK2AP2, CKS2, COTL1, COX5A, CTLA4, CTSD, CXCR6, DDIT4, DNPH1, DUSP4, DYNLL1, ENTPD1, FABP5, FASLG, FKBP1A, GALM, GPR25, GZMB, HAVCR2, HLA-DRA, HLA-DRB5, HMGN1, IDH2, IFI35, IFNG, IGFLR1, ISG15, ITGAE, ITM2A, KRT81, KRT86, LAG3, LAYN, MYO7A, NDFIP2, PARK7, PDCD1, PDIA6, PHLDA1, PRDX3, PRDX5, PSMB3, PSMC3, PSMD4, PSMD8, PTTG1, RAB27A, RANBP1, RBPJ, RGS1, RGS2, SAMSN1, SARDH, SIRPG, SIT1, SNAP47, SNRPB, STMN1, SYNGR2, TIGIT, TNFRSF18, TNFRSF1B, TNFRSF9, TNIP3, TOX, TPI1, UBE2L6, VCAM1

Column: mmc1.xlsx-Fig4-T_cell_checkpoint_signaling
Genes (35): ADORA2A, BTLA, CCR2, CD160, CD24, CD244, CD274, CD33, CD47, CD96, CSF1R, CTLA4, HAVCR2, ICOS, IDO1, IL10RA, IL10RB, KIR2DL1, KIR2DL3, KLRC1, LAG3, LGALS9, NECTIN2, PDCD1, PDCD1LG2, PVRIG, SIGLEC10, SIGLEC15, SIRPA, TIGIT, TNFRSF14, TNFRSF4, TNFRSF9, VSIR, VTCN1

Column: mmc1.xlsx-Fig4-T_cell_tumor_specific
Genes (19): BATF, CTLA4, CXCL13, ENTPD1, GBP5, GEM, GNA15, GNLY, GPR25, HAVCR2, ITGAE, PDCD1, PRDM1, RBPJ, TIGIT, TNFRSF9, TNS3, TOX2, ZNF683

Column: mmc1.xlsx-Fig4-T_cell_activation
Genes (25): BTLA, CCR7, CD27, CD3E, CD40LG, CD47, CD69, CD8A, CD8B, CTLA4, EOMES, FASLG, GNLY, GZMA, GZMB, HLA-DRA, ICOS, IFNG, IL2RA, LAG3, LAMP1, PRF1, TNFRSF18, TNFRSF4, TNFRSF9

Column: mmc1.xlsx-Fig4-T_cell_chemokine_chemokine_receptor
Genes (16): CCL20, CCL3, CCL4, CCL5, CCR4, CCR5, CCR6, CCR7, CCR8, CXCL13, CXCL8, CXCR3, CXCR4, CXCR5, CXCR6, XCL1

Column: mmc1.xlsx-FigS1-Cell_Cycle
Genes (15): CCND1, CCND2, CCND3, CCNE1, CDK2, CDK4, CDK6, CDKN1A, CDKN1B, CDKN2A, CDKN2B, CDKN2C, E2F1, E2F3, RB1

Column: mmc1.xlsx-FigS3-Response_to_interferon_gamma
Genes (139): ACOD1, ACTG1, ACTR2, ACTR3, ADAMTS13, AIF1, AQP4, ARG1, ASS1, BST2, CALCOCO2, CASP1, CCL1, CCL11, CCL13, CCL14, CCL15, CCL16, CCL17, CCL18, CCL19, CCL2, CCL20, CCL21, CCL22, CCL23, CCL24, CCL25, CCL26, CCL3, CCL3L1, CCL3L3, CCL4, CCL5, CCL7, CCL8, CD40, CD47, CD58, CD74, CDC37, CDC42, CDC42EP2, CDC42EP4, CIITA, CITED1, CLDN1, CRIPTO, CX3CL1, CXCL16, CYP27B1, DAPK1, DAPK3, EDN1, EPRS1, FASLG, FLNB, GAPDH, GBP1, GBP2, GBP3, GBP4, GBP5, GBP6, GBP7, GCH1, GSN, HCK, HLA-DPA1, HPX, HSP90AB1, IFITM1, IFITM2, IFITM3, IFNG, IL12B, IL12RB1, IL23R, IRF1, IRF8, IRGM, JAK1, JAK2, KIF5B, KYNU, LGALS9, MED1, MEFV, MRC1, MYC, MYO1C, NLRC5, NMI, NOS2, NR1H2, NR1H3, NUB1, OTOP1, PARP14, PARP9, PDE12, PPARG, PTPN2, RAB20, RAB43, RAB7B, RPL13A, RPS6KB1, SHFL, SIRPA, SLC11A1, SLC26A6, SLC30A8, SNCA, SOCS1, SP100, STAT1, STX4, STX8, STXBP1, STXBP3, STXBP4, SYNCRIP, TLR2, TLR3, TLR4, TNF, TP53, TRIM21, TXK, UBD, VAMP3, VIM, VPS26B, WAS, WNT5A, XCL1, XCL2, ZYX

Column: mmc1.xlsx-FigS3-B_cell_activation
Genes (264): ABL1, ADA, ADAM17, ADGRG3, AHR, AICDA, AKAP17A, APLF, ATAD5, ATM, BAD, BAK1, BANK1, BATF, BAX, BCL2, BCL3, BCL6, BLK, BLNK, BST1, BST2, BTK, CARD11, CASP3, CASP8, CCR6, CD180, CD19, CD22, CD27, CD28, CD300A, CD320, CD38, CD40, CD40LG, CD70, CD74, CD79A, CD79B, CD81, CD86, CDH17, CDKN1A, CEBPG, CHRNA4, CHRNB2, CLCF1, CMTM7, CR1, CR2, CTLA4, CTPS1, CXCR5, DCAF1, DCLRE1C, DLL1, DNAJB9, DOCK10, DOCK11, EP300, EPHB2, ERCC1, EXO1, EXOSC3, EXOSC6, EZH2, FCGR2B, FCRL1, FCRL3, FLT3, FNIP1, FOXJ1, FOXP3, FZD9, GAPT, GON4L, GPR183, GPS2, HDAC4, HDAC5, HDAC9, HHEX, HMCES, HMGB3, HSPD1, ICOSLG, ID2, IFNA1, IFNA10, IFNA13, IFNA14, IFNA16, IFNA17, IFNA2, IFNA21, IFNA4, IFNA5, IFNA6, IFNA7, IFNA8, IFNB1, IFNE, IFNK, IFNW1, IGBP1, IGL, IGLL1, IGLL5, IKZF3, IL10, IL11, IL13, IL2, IL21, IL27RA, IL4, IL40, IL4I1, IL5, IL6, IL7, IL7R, IL9, INHA, INHBA, INPP5D, IRF2BP2, IRF8, IRS2, ITFG2, ITGA4, ITGB1, ITM2A, JAK3, KIT, KLF6, KMT5B, KMT5C, LAPTM5, LAT2, LAX1, LEF1, LFNG, LGALS1, LIG4, LOC102723407, LOC102724971, LRRC8A, LYL1, LYN, MAD2L2, MALT1, MEF2C, MFNG, MIF, MLH1, MMP14, MNDA, MS4A1, MSH2, MSH6, MZB1, NBN, NCKAP1L, NDFIP1, NFAM1, NFATC2, NHEJ1, NKX2-3, NOD2, NOTCH2, NSD2, NTRK1, ONECUT1, PARP3, PAWR, PAXIP1, PCID2, PELI1, PHB1, PHB2, PIK3CD, PKN1, PLCG2, PLCL2, POU2AF1, PPP2R3C, PRKCB, PRKCD, PRKDC, PTK2B, PTPN2, PTPN6, PTPRC, PTPRJ, RABL3, RAG1, RAG2, RASGRP1, RBPJ, RC3H1, RIF1, RNF168, RNF8, SAMSN1, SASH3, SFRP1, SH3KBP1, SHLD1, SHLD2, SHLD3, SKAP2, SLAMF8, SLC15A4, SLC25A5, SLC39A10, SP3, SPI1, ST3GAL1, STAT5B, STAT6, SUPT6H, SWAP70, SYK, SYVN1, TBC1D10C, TBX21, TCF3, TCIRG1, TFRC, TGFB1, THEMIS2, THOC1, TICAM1, TIRAP, TLR4, TLR9, TNFAIP3, TNFRSF13B, TNFRSF13C, TNFRSF21, TNFRSF4, TNFSF13, TNFSF13B, TNFSF4, TNIP2, TP53, TP53BP1, TPD52, TRAF3IP2, TXLNA, TYROBP, UNG, VAV3, VCAM1, WNT3A, XBP1, YY1, ZAP70, ZBTB7A, ZFP36L1, ZFP36L2

Column: mmc1.xlsx-FigS3-Leukocyte_cell-cell_adhesion
Genes (368): ADA, ADAM8, ADD2, ADORA2A, ADTRP, AGER, AIF1, AKT1, ALOX5, AMBRA1, ANXA1, AP3B1, AP3D1, APOA4, ARG1, ARG2, ASS1, B2M, BAD, BCL10, BCL6, BMP4, BMP7, BTN2A2, CARD11, CASP3, CAV1, CBFB, CBLB, CCDC88B, CCL19, CCL2, CCL21, CCL25, CCL28, CCL5, CCR2, CCR7, CD160, CD177, CD1D, CD209, CD24, CD27, CD274, CD276, CD28, CD300A, CD3E, CD4, CD40LG, CD44, CD46, CD47, CD5, CD55, CD6, CD70, CD74, CD80, CD81, CD83, CD86, CEACAM1, CEBPB, CERCAM, CHST2, CHST4, CLEC4G, CLEC4M, CLECL1, CORO1A, CR1, CRTAM, CSK, CTLA4, CTSG, CX3CR1, CXCL12, CYRIB, DHPS, DLG1, DLG5, DNAJA3, DOCK8, DPP4, DUSP10, DUSP22, DUSP3, EBI3, EFNB1, EFNB2, EFNB3, EGR3, ELANE, EPO, ERBB2, ETS1, EXT1, EZR, F11R, FADD, FCGR2B, FCHO1, FERMT3, FGL1, FGL2, FLOT2, FOXJ1, FOXO3, FOXP3, FUT4, FUT7, FUT9, FYN, GATA3, GCNT1, GFUS, GLI2, GLI3, GLMN, GOLPH3, GPAM, GPNMB, HAS2, HAVCR2, HES1, HFE, HHLA2, HLA-A, HLA-DMA, HLA-DMB, HLA-DOA, HLA-DOB, HLA-DPA1, HLA-DPB1, HLA-DQA1, HLA-DQA2, HLA-DQB1, HLA-DQB2, HLA-DRA, HLA-DRB1, HLA-DRB3, HLA-DRB4, HLA-DRB5, HLA-E, HLA-G, HLX, HMGB1, HSPD1, HSPH1, ICAM1, ICOS, ICOSLG, IDO1, IFNA2, IFNB1, IFNG, IFNL1, IGF1, IGF2, IGFBP2, IHH, IL10, IL12A, IL12B, IL12RB1, IL15, IL18, IL1A, IL1B, IL2, IL20RB, IL21, IL23A, IL23R, IL27RA, IL2RA, IL36B, IL36R, IL4, IL4I1, IL4R, IL6, IL6ST, IL7, IL7R, ILDR2, IRAK1, IRF1, ITCH, ITGA4, ITGA5, ITGAL, ITGB1, ITGB2, ITGB7, ITPKB, JAK2, JAK3, JAM2, KLF4, KLRC4-KLRK1, KLRK1, LAG3, LAPTM5, LAX1, LCK, LEF1, LEP, LGALS1, LGALS3, LGALS7B, LGALS9, LGALS9B, LGALS9C, LILRB1, LILRB2, LILRB4, LOXL3, LRRC32, LYN, MAD1L1, MADCAM1, MALT1, MAP3K8, MARCHF7, MDK, MIA3, MSN, MYB, NCK1, NCK2, NCKAP1L, NDFIP1, NFAT5, NFKBID, NFKBIZ, NKAP, NLRP3, NOD2, NR4A3, NRARP, NT5E, OLR1, PAG1, PAWR, PCK1, PDCD1LG2, PDE5A, PECAM1, PELI1, PIK3CA, PIK3R6, PLA2G2D, PLA2G2F, PNP, PODXL2, PPARA, PRDX2, PRKAR1A, PRKCQ, PRKCZ, PRNP, PTAFR, PTPN11, PTPN2, PTPN22, PTPN6, PTPRC, PYCARD, RAC2, RAG1, RAG2, RARA, RASAL3, RASGRP1, RC3H1, RC3H2, RELA, RHOA, RHOH, RIPK2, RIPOR2, ROCK1, RPS3, RUNX1, RUNX3, S100A8, S100A9, SART1, SASH3, SCGB1A1, SCRIB, SDC4, SELE, SELENOK, SELL, SELP, SELPLG, SEMA4D, SFTPD, SHH, SIRPA, SIRPB1, SIRPG, SKAP1, SLAMF1, SLC39A8, SLC7A1, SMAD7, SOCS1, SOCS5, SOCS6, SOX12, SOX13, SOX4, SPN, SPTA1, SRC, ST3GAL4, STAT5B, STK10, SYK, TARM1, TBX21, TESPA1, TFRC, TGFBR2, THY1, TIGIT, TIPE2, TMEM131L, TMIGD2, TNF, TNFRSF13C, TNFRSF14, TNFRSF21, TNFSF11, TNFSF13B, TNFSF14, TNFSF4, TNFSF9, TNIP1, TRAF6, TWSG1, TYK2, UMOD, VAV1, VCAM1, VNN1, VSIG4, VSIR, VTCN1, WNK1, XBP1, XCL1, YES1, ZAP70, ZBTB1, ZBTB16, ZBTB7B, ZC3H12A, ZC3H8, ZDHHC21, ZMIZ1, ZP3, ZP4

Column: mmc1.xlsx-FigS3-Lymphocyte_costimulation
Genes (47): AKT1, CARD11, CAV1, CCL19, CCL21, CCR7, CD160, CD24, CD274, CD28, CD320, CD3E, CD40LG, CD5, CD80, CD81, CD86, CSK, DPP4, EFNB1, EFNB2, EFNB3, FYN, HHLA2, ICOS, IL4, KLRC4-KLRK1, KLRK1, LCK, LGALS1, LILRB2, LILRB4, LYN, MAP3K8, PDCD1LG2, PIK3CA, PTPN11, PTPN6, SRC, TMIGD2, TNFRSF13C, TNFRSF14, TNFSF13B, TNFSF14, TNFSF4, VAV1, YES1

Column: mmc1.xlsx-FigS4-M1_Polarization
Genes (19): CCL5, CCR7, CD40, CD80, CD86, CXCL10, CXCL11, CXCL9, FCGR1A, IDO1, IL1A, IL1B, IL6, IRF1, IRF5, KYNU, MARCO, NOS2, TNF

Column: mmc1.xlsx-FigS4-Antigen_processing_and_presentation
Genes (77): B2M, CALR, CANX, CD4, CD74, CD8A, CD8B, CIITA, CREB1, CTSB, CTSL, CTSS, HLA-A, HLA-B, HLA-C, HLA-DMA, HLA-DMB, HLA-DOA, HLA-DOB, HLA-DPA1, HLA-DPB1, HLA-DQA1, HLA-DQA2, HLA-DQB1, HLA-DRA, HLA-DRB1, HLA-DRB3, HLA-DRB4, HLA-DRB5, HLA-E, HLA-F, HLA-G, HSP90AA1, HSP90AB1, HSPA1A, HSPA1B, HSPA1L, HSPA2, HSPA4, HSPA5, HSPA6, HSPA8, IFI30, IFNG, KIR2DL1, KIR2DL2, KIR2DL3, KIR2DL4, KIR2DL5A, KIR2DS1, KIR2DS2, KIR2DS3, KIR2DS4, KIR2DS5, KIR3DL1, KIR3DL2, KIR3DL3, KLRC1, KLRC2, KLRC3, KLRC4, KLRD1, LGMN, NFYA, NFYB, NFYC, PDIA3, PSME1, PSME2, PSME3, RFX5, RFXANK, RFXAP, TAP1, TAP2, TAPBP, TNF
